Gene lists read by software from the paper's tables and supplementary files (Rummagene). Names were converted to human gene symbols, whatever the organism studied; row order is not kept.

Genes (8): C12orf57, C2, C3, C4A, C5, C6, C7, C9
Column: fpls-12-781385.nxml--Cutting
Caption: B. oleracea standard A12DHd (PR ± SD = 0.818 ± 0.006, n = 4) (**Table 2**)  Ploidy of colchicine-treated cuttings (C1–12) taken from regenerated plantlets (RP1–3), produced from the interspecific cross of TuYV-resistant lines ABA15005a (B. rapa) and JWBo12 (B. oleracea)–C1C2C3C4C5C6C7C8C9C10C11C12

Paper: PMC8703028
